Paper: PMC5655880
Gene lists read by software from the paper's tables and supplementary files (Rummagene). Names were converted to human gene symbols, whatever the organism studied; row order is not kept.

Column: 13045_2017_Article_526.nxml--Gene_name_full_name; 13045_2017_Article_526.nxml--Receptor
Caption: inflammasome/caspase-1 pathway plays a critical role in regulating the expression of most NRs (Table **23**)  Nuclear receptor expression was regulated by ApoE and LDL-R, pro/anti-inflammatory cytokines, and inflammasomes in pathologyUpregulation (from Fig 6c)NR1B1NR1B3NR1F3NR1I1NR2F6NR3B2NR4A1NR5A1NR4A2NR6A1NR4A3Downregulation (from Fig 6c)NR1B2NR1C1NR1D1NR1H3NR3C3NR1F1NR1C3NR3A1NR2C2NR3C4NR1F2NR3B3NR3C1NR2A2NR2B3NR2C1NR2E3NR2F1NR3A2
Genes (48): AR, ESR1, ESR2, ESRRA, ESRRB, ESRRG, HNF4A, HNF4G, NR0B1, NR0B2, NR1D1, NR1D2, NR1H2, NR1H3, NR1H4, NR1I2, NR1I3, NR2C1, NR2C2, NR2E1, NR2E3, NR2F1, NR2F2, NR2F6, NR3C1, NR3C2, NR4A1, NR4A2, NR4A3, NR5A1, NR5A2, NR6A1, PGR, PPARA, PPARD, PPARG, RARA, RARB, RARG, RORA, RORB, RORC, RXRA, RXRB, RXRG, THRA, THRB, VDR

Column: 13045_2017_Article_526.nxml--Gene
Genes (42): ESR1, ESR2, ESRRA, ESRRB, ESRRG, HNF4A, HNF4G, NR1D1, NR1D2, NR1H2, NR1H3, NR1H4, NR1I2, NR1I3, NR2C1, NR2C2, NR2E1, NR2E3, NR2F1, NR2F2, NR2F6, NR3C1, NR3C2, NR4A1, NR4A2, NR4A3, NR5A1, NR5A2, NR6A1, PGR, PPARA, PPARG, RARA, RARB, RARG, RORA, RORB, RORC, RXRG, THRA, THRB, VDR

Column: 13045_2017_Article_526.nxml--NRNC_symbol
Genes (15): AR, ESR1, ESRRB, NR0B2, NR1D1, NR1H2, NR1H3, NR1H4, NR2F2, NR4A1, NR4A3, PPARD, PPARG, RXRA, THRA

Column: 13045_2017_Article_526.nxml--Disease
Genes (31): AR, ESR1, ESR2, ESRRA, HNF4A, HNF4G, NR0B2, NR1D2, NR1I2, NR1I3, NR2C2, NR2E1, NR2E3, NR2F1, NR2F6, NR3C1, NR4A2, NR4A3, NR5A1, NR6A1, PGR, PPARD, PPARG, RARA, RARB, RARG, RORA, RXRA, RXRG, THRB, VDR

Column: 13045_2017_Article_526.nxml--Number
Genes (14): NR1D2, NR2C1, NR2C2, NR3C1, NR3C2, NR4A1, NR4A2, RARG, RORA, RORB, RORC, RXRB, RXRG, VDR

Column: 13045_2017_Article_526.nxml--Unnamed_4
Genes (8): AR, NR1H3, NR1I2, NR4A1, NR4A2, RARA, RARG, RXRG

Column: 13045_2017_Article_526.nxml--Unnamed_6
Genes (7): NR1H3, NR4A3, RARB, RORA, RXRG, THRA, THRB

Column: 13045_2017_Article_526.nxml--Fold_1
Genes (5): NR2C1, RARA, RARB, RARG, THRA

Column: 13045_2017_Article_526.nxml--Human_metabolic_disease
Genes (30): AR, ESR1, ESR2, ESRRB, ESRRG, HNF4G, NR1D1, NR1H3, NR2C1, NR2C2, NR2E3, NR2F1, NR2F6, NR3C1, NR4A1, NR4A2, NR4A3, NR5A1, NR6A1, PGR, PPARA, PPARG, RARA, RARB, RARG, RORA, RORB, RORC, RXRG, VDR
